Paper: PMC7396412
Gene lists read by software from the paper's tables and supplementary files (Rummagene). Names were converted to human gene symbols, whatever the organism studied; row order is not kept.

Column: 13619_2020_42_MOESM7_ESM.xlsx-Human-mouse_12_TF_module-TF
Caption: in rhythmic processes and steroid hormone-mediated signaling pathways corresponding to stromal cells (Supplementary Figure **6**)  Additional file 7: Table S6. Human-mouse 12 TF modules
Genes (188): RARA, STAT1, POU2F1, PBX1, CREB3L2, E2F8, SOX4, NFIB, ERG, IRF7, E2F1, MAZ, PRDM1, SREBF1, STAT5A, IRF5, HOXD9, SRF, RXRB, EHF, MAFB, KLF16, ETS2, NFIL3, KLF9, ESR1, MITF, USF2, RFX3, REST, THAP11, NR5A1, BATF, MYBL2, ZNF263, NFE2L2, IRF8, RARG, KLF11, IRF4, TCF4, TEF, ELF1, EGR2, NR2C2, NFE2L1, USF1, MAFG, NR5A2, CTCF, PBX3, BCLAF1, SETDB1, SMARCC1, MAFK, ZNF319, SP4, KLF4, PPARA, NR6A1, SOX10, MEIS1, KLF13, SP1, NPAS2, TEAD4, NFYB, SIX5, FOXN3, RORC, ETS1, HOXB2, RFX5, RUNX3, TCF7, MEIS3, NR2F6, EGR1, ARID3A, HLF, HOXC9, ATF3, TGIF2, RUNX2, HOXC6, TBX6, GMEB1, E2F4, ZMIZ1, MXD3, ATF2, SOX17, ELF2, IRF2, NFKB2, GABPA, FOXJ3, PPARG, E2F6, GMEB2, EOMES, SP2, E2F2, RUNX1, ZNF76, ELK3, TEAD2, CREB3L1, HOXA1, ZNF143, CEBPB, SMAD1, HES7, RELB, RCOR1, MAFF, ETV4, FLI1, MAF, NR1D1, GATA6, MSX1, HOXA4, FOXC1, TBX21, BACH2, IRF1, IRX5, NR1H3, ETV6, ELK4, MEF2A, FOSL2, NR2F2, RXRA, STAT4, TRPS1, ZEB1, GLIS3, CREM, KLF3, LBX2, THRB, MXI1, ESRRG, STAT2, IKZF1, BMAL2, MECOM, TAL1, TCF7L2, CUX2, HOXA2, ZBTB37, SOX13, THAP1, NRF1, GABPB1, MEF2C, JUN, GATA2, FOXJ2, JUNB, SPIB, GLIS2, NR3C1, FOS, RARB, REL, NFKB1, BACH1, RORA, FOSB, BCL11A, IRF9, E2F3, JUND, ESRRA, ARNT, KLF2, JDP2, PKNOX2, ELF4, RELA, TCF12, GATA3, ETV5, NR2F1

Column: 13619_2020_42_MOESM5_ESM.xlsx-Sheet1-gene
Caption: glands in mice and humans, with approximately 20,000 single cells (mice 11,883 and human 881**4**)  Additional file 5: Table S4. Differentially expressed genes detected in the human adrenal gland
Genes (1378): KTN1, APEX1, PPP1R14A, FCGR3A, NUCLEOLIN, ELOC, TNFAIP6, CALR, CST7, TNFRSF1B, GNG7, NFKBIA, SDHC, IP6K2, ATRAID, WDR1, SYNGR2, CXCL3, ABL2, JUN, RTL8C, PLA2G7, CALM3, KLF6, TMEM256, PICALM, RPS27L, EIF1B, CD9, THBD, MYLK, RPL10, GMPPB, FUNDC2, RAB7A, FKBP11, CARD16, NPC2, FKBP1A, NCOA7, SURF4, SPON2, RPS12, MAFF, NEDD8, CCDC167, CCL20, SOX4, IFITM1, MTDH, TNFRSF13B, ITM2B, TUBA1B, EIF3M, VAMP5, RAB20, DBI, SCARB1, VASP, HLA-DRB1, RPLP2, SERPINA5, ESAM, NIPSNAP2, EREG, PDIA3, APOC1, RAC1, COX5A, CD7, PLAT, CCNL1, ATP6V0D1, SERPINB1, ALDH1A1, FN1, TNFSF10, MRPS21, NGFR, ARL8B, ILK, GZMB, RPL29, NDUFS8, NR4A2, FCGR2A, ENO1, OAZ2, RAMP3, FCGR3B, BABAM2, PSMC2, MGARP, UQCR11, CTSS, MGST2, ALAS1, NDUFV1, PABPC1, TAGLN, PTGR1, HIF1A, POMP, CSTB, BGN, HNRNPF, CIAO2A, TMBIM1, RHOC, CD36, VDAC1, TPM2, SEMA3B, PSEN1, CYTIP, FDPS, TOR3A, PMP22, POR, PI3, ALG5, PFN1, DNAJB1, CASP1, ETFA, ASAH1, RTN4, FPR2, DLC1, PRDX1, UPP1, MARCKS, ATP5MJ, ITM2C, TGFBI, NCOR2, VSIR, RBIS, TECR, SERPINB2, EIF4EBP1, ABCB1, FBLN5, JCHAIN, H2AJ, AIF1, HINT1, NME1, CSTA, AARS1, RAB1A, GPNMB, ATP5F1D, CD74, MAP3K8, PTGER2, AKR1B1, NEU1, PPIA, POLDIP2, CCRL2, PNRC1, CYP27A1, FADS1, PIM3, ENG, HSPA6, HMGA1, CLPTM1, ANXA2, DNAJC19, MPP1, TMEM123, EEF1D, HOXA5, CXCR6, GNB1, BID, CORO1A, PLN, HSD3B2, EGR1, GZMH, C12orf75, RPL13A, ATP2B1, EGFL7, CIMIP2B, RHOA, DUSP4, TNFRSF1A, HSPA5, CMTM6, DDX5, RNF149, TXNDC17, SLC2A3, MT1X, GSTO1, CIRBP, HAGH, SEC62, C1QC, TNF, FOS, CPM, SNRPB, RBP1, TUBB2B, RAP1B, ESD, RPLP1, PNP, EDF1, IFNGR2, TSPAN3, ANXA1, GRB2, HSPB1, UROD, EMP3, NDUFC1, TBCA, CTSD, MRC1, LRPAP1, FERMT3, CDK2AP2, EFEMP1, TMBIM4, GADD45B, SPRY1, MGST1, RPL36, F2R, FCRL5, PLAC8, RPL13, DCP1A, ITGB2, VIM, IFI27L1, MAP1LC3B, FTH1, PLAUR, ATP6AP2, ATP5PF, EPAS1, PHLDA1, CCDC12, CYSTM1, CLU, CYB5A, TNIP3, ARL2, ZYX, TXNRD1, S100A8, SON, PLSCR1, MGP, MRFAP1, UCHL3, HLA-DPB1, NINJ1, RPL27A, CCL7, TSEN34, CCN1, PLA2G2A, ETS2, SOCS3, CBR1, TYROBP, SNU13, TPM3, TSTD1, APOE, HCFC1R1, ADH1B, MICU2, UQCRFS1, CAST, HNRNPU, KLF4, ATP5PB, ANXA4, RPS21, DLK1, MSMO1, MYL9, NKG7, CSRP1, HSP90AA1, ACSL1, CYB5B, UQCR10, ID2, BST2, CYP3A4, TRAPPC2L, MRPL34, SKAP2, CDKN1A, CAVIN3, REEP6, ALDH3A2, CYRIA, CYP11B1, RPS6, DNAJC12, SPP1, SCPEP1, DAG1, GTF2H5, TMIGD3, PHPT1, HLA-DMA, ATF3, SOX7, PSAP, ADIRF, CRIP2, COX17, STOM, OAZ1, UBB, HSP90AB1, RNF5, NDUFA10, TUBA1A, DNAJB6, CD48, TSC22D3, PSMA7, CSRP2, HNRNPA1, ELOVL5, CSRNP1, PSMD7, NDUFB4, GSTA3, LIMS1, GEM, ABRACL, SH3BGRL, CYP11A1, C11orf96, ARL5B, GAPDH, FHL1, CD46, RGS5, UQCRB, PSMA4, RGN, LMNA, ACADM, ALOX5AP, ARHGDIB, C3, RPL3, SNX10, SUCLG1, PKM, RPS16, HSPB6, CCNH, DDIT4, WSB1, MAX, UCHL1, SELE, ORMDL2, OST4, C1orf162, AMD1, MT-ATP8, ELP1, C1QA, PEA15, COX7A1, SRSF2, COX7C, RPL18, MT-ND2, SUB1, VDAC2, TIMM13, RHBDD2, SMIM14, HERPUD1, GLA, PPP1R12A, SLCO2B1, ASS1, TIMM8B, DCN, SLC25A39, PTPRE, TXNIP, SORL1, RNASE1, MS4A4A, RAB30, CD86, CFD, HMGB2, TNFRSF14, RPS8, SERPINB9, CCL2, RPL7A, CASP3, HMGN1, C1S, CYP17A1, EIF4E2, IL18, STAB1, TNFAIP3, ASPH, FHL2, HBP1, SDS, FRZB, FABP5, SGK1, TCEAL4, TNFRSF12A, MVP, UBE2D3, NDUFC2, SHC4, NDUFAF3, CRTAP, BRK1, B2M, SMIM26, TPM4, GLUL, HDDC2, IER2, CD79A, FIS1, TMEM176B, ECHS1, CLIC4, PCMT1, COXFA4L3, TGFBR2, HMOX1, ATP5MC1, PRDX3, TRA2B, GPX4, APLP2, GPM6B, NME3, ATP6V1D, MFAP5, IL6ST, SRSF7, NFKBIZ, CCDC80, SEPTIN6, SPCS1, YWHAZ, BLOC1S2, CHGB, FCN3, MGAT1, NDUFB11, SERPINB8, LDHA, RPS26, SRGN, KMO, MRPS18C, SELL, CXCL16, ANAPC13, CXCL12, HES1, LGMN, LY6E, MYDGF, ADA, DNAJA4, CXCR4, SERPINH1, C1QB, AEBP1, CEBPB, DNAJB9, RAB8B, S100A12, MFGE8, SERTAD1, DUSP2, MGLL, ACTN4, SERPINA1, H3-3B, SMS, FSTL1, ARPC3, GLIPR2, SRP72, GSTA1, IL2RG, PPCS, ERGIC3, CD151, LSP1, ZFAND2A, SLAMF7, CTSL, RPA3, PPA2, PYURF, MT-ND5, VSNL1, REEP5, MMP9, SERPING1, QPRT, RPS27, CLEC2B, S100A6, VAMP8, TMEM120A, TFPI, SLCO2A1, PMEPA1, MT1F, ATF4, DTYMK, RBBP7, EAF2, TPM1, CD82, TMED9, ZFP36L1, S100A11, SPTSSA, TYMP, SOAT1, ANPEP, SEPTIN10, MTIF3, RPL36AL, OAT, CDK4, CCND3, SERPINF1, LMOD1, BHLHE40, SERP1, JPT1, ISG15, PLAC9, LDHB, ACAA2, PPA1, HLA-B, RPL28, NDUFB8, MT2A, TXN2, IGFBP7, SRI, PNPLA8, TNFRSF10D, CKB, CAMK1, STX5, HIGD1A, SKP1, UQCC5, DUSP23, ANGPTL4, NDUFAB1, PSME2, SOD3, RARRES2, MS4A7, C12orf57, DGUOK, UFM1, PDLIM7, SDCBP, ATP1A1, S100A4, DECR1, HLA-DPA1, PPP1R2, MFSD1, PFDN2, RPS27A, AP2S1, CARHSP1, SLC6A6, IFRD1, PCBD1, NDUFS2, DNTTIP2, GCNA, TGM2, HLA-DQB1, RILPL2, LGALS1, BIRC3, APOD, GNL3, AQP9, HSPA1A, SRSF3, GADD45G, RPS3, SCD5, PRDX4, SCN7A, MDH1, PPIB, MLF2, ZFP36L2, IFI16, RPL32, ARRB2, NUDC, GRN, TMEM9, ISG20, CYP21A2, ZNF331, MRPL55, IFITM3, SOD2, COA4, SOD1, PHLDA2, TMEM14C, MMAB, GNG11, CAPG, IDI1, RIMS2, OSER1, RNH1, DDX3X, RPLP0, ENSA, PDHB, EBNA1BP2, C3AR1, ECH1, COX14, PTK2, ECHDC2, SELENOP, EBI3, DPEP1, UBE2A, MZB1, LGALS3, ATP6V1F, DNAJC8, HSP90B1, DPM3, SHISA4, H2AZ1, MPG, MCM5, FDX1, CST3, RDX, RAB10, COTL1, TNFRSF17, MRPL51, MFF, BLOC1S1, VAT1, HSPE1, ATP13A3, RPS29, LPL, TMSB10, TESC, NDRG2, ARHGDIA, TUBA1C, TUBB4B, ATP5F1B, GRINA, PRDX5, NASP, IER3, TIPARP, ATP5F1C, SEMA3C, BNIP3L, RGS2, MT-ND4L, GBP2, LYZ, TRAM1, MPV17, BORCS7, MRPS33, FXYD5, FCN1, RHOG, CDC42EP3, SFRP2, CHMP3, CXCL14, CNN1, ANXA6, DNASE1L3, CCT5, LPXN, IVNS1ABP, ZNF267, GGH, COX7A2L, ACTA2, TCEAL3, RPL36A, RIT1, BTG2, WTAP, JUND, CXCL8, YPEL5, BTG3, HSH2D, EIF5A, SLC31A2, TPP1, CCL3L3, HM13, PCSK2, PTPRC, CD81, SDF2, DLD, CTSW, KIF22, NACA, CALM2, LTA4H, CYB5R3, ARPC5, S100A10, ZNRD2, ID1, YWHAB, CKS2, GHITM, MRPL13, RPSA, BLNK, RPL24, NAA50, HSD17B10, RNASET2, DERL1, NHP2, KLF10, PSMB5, HEXB, SDC2, FBLN1, CLK1, CD3D, DHCR24, POLR2L, STMN1, FCGRT, BIRC2, NR0B1, SLC25A3, BLVRB, ST3GAL4, NDUFS7, PRELID1, RGS16, SNRPB2, PEG10, LSM2, QPCT, CD2, PLEKHB2, NDUFS4, ACTR3, UAP1, TIMP1, SEPHS2, STAR, RPS18, LMAN2, THBS1, STX4, SH3BP5, FCN2, C1QBP, HMGB1, PLD3, ID3, UQCRQ, TMED5, DUSP6, LCP1, ELF1, C1R, CFLAR, ACADVL, SRSF10, TCEAL8, LDLR, COL3A1, CHCHD2, ZFAND5, FERMT2, MPC2, AADAC, EMD, GFPT2, FDFT1, IFI27, MYL12A, MAFB, NUMB, HCST, CCDC47, COMMD6, GNPTG, ATP5MC2, SSR4, PEBP1, CRYAB, SAMHD1, HTRA1, CYP3A5, RERGL, POLR2K, IER5, GMFG, LY6D, EBP, LILRB2, RPS4Y1, CCT8, SSR3, LAPTM4A, CXCL1, FCER1G, PTMA, TNIP1, NDUFB9, GYPC, CCL3, TUBB, FGFR1OP2, CHMP1B, RPL22L1, PSMD12, COMT, RHOB, TMEM230, C7, IGSF6, CD164, SEPTIN4, GPX1, OLR1, AK3, MRPL18, MAP3K13, PTS, HSPD1, CFL1, GLRX, ATP1B3, SLC1A5, RPL21, GNLY, CYC1, SNRPE, DYNLT3, MDK, MRPS6, DERL3, NQO2, IFITM2, NDUFA5, SAMSN1, PLIN2, CD63, MS4A6A, LIPA, PGRMC1, CSF3R, LITAF, ITM2A, NAA10, DHRS7, IL1RN, METTL9, RAB31, GNG5, CALM1, ALDOA, RGS1, MYL12B, RNF130, CCDC107, MCL1, DPY30, ZCRB1, RWDD1, SEC61B, SLC39A8, HDHD3, DNPH1, TNFAIP8, PMAIP1, MYH11, CORO1C, CD44, FUS, NFKB1, ACYP2, NICOL1, PON2, MT1E, IFI35, STOML2, BCL2A1, DNAJB4, FAM162A, VMP1, MOB1A, PPIF, GRPEL1, PRNP, RASD1, GSTA4, TMEM59, SELENOH, TAGLN2, ADM, FKBP2, KYNU, MMP19, YIPF5, TCEAL9, ARPC1B, GNAI2, RPS15A, SMIM3, SQOR, LGALS9, UBXN6, CD14, ZFP36, JUNB, GPX3, SEC61G, SGCE, EIF3E, TCEA1, AOX1, XBP1, SLC40A1, CLIC1, ATP5F1A, HNRNPC, SPARC, GNAS, MSN, TXNDC15, RPS19, EIF4E, PLVAP, HMGN3, TSPAN13, PRELP, CTSZ, ANAPC16, RAC2, RPS4X, POLR1D, AUP1, PILRA, FDXR, CREG1, EFNA1, TIMP4, ATP5MG, DYNLT1, FBP1, CANX, FGR, MTHFD2, SPARCL1, TXN, RIDA, EMP1, ICAM1, RCAN1, PLPP3, NUPR1, RPL14, ACP1, RAN, IGFBP6, S100A9, C5AR1, ETFB, CAMK2G, DNAJA1, FPR1, TK1, HLA-E, FLNA, TSC22D1, MRAP, DDX24, MIF, MRPL33, AAMDC, SNRPN, ACTG2, CD99, TANK, DUSP1, CAV1, PHYH, GGT5, LHFPL6, TCEA3, UCP2, PCOLCE, NDUFS5, EIF1, NCOA4, TUBA4A, RPL30, RER1, CCNI, OSTC, PNKD, ANP32A, EEF1B2, BAZ1A, CD163, UBE2D1, YIPF2, GNG2, RPL5, RPL41, NOP10, GTF2B, IGLL5, HDLBP, RPS24, PPP2R1A, GJA1, HSPA8, DAZAP2, TRAF1, REXO2, HSPA1B, PRDX6, RAB18, G0S2, HCK, TIMP3, SULT2A1, SNX3, DDB1, FADS2, NNMT, CD55, S100B, NPM1, CXCL2, MRPL41, CCN2, TALDO1, ARF4, CTSB, MDH2, LGALS3BP, RBM25, SMIM10L1, RPN1, CISD1, ADAM23, BBS2, SUGCT, SDF2L1, MANF, BCAP31, PDCD6, PKIG, ARPC2, MECP2, DDIT3, LYVE1, RSL24D1, IL32, GPR183, HADHB, MCAM, BTG1, MT-CO1, CREM, COL1A2, S100A1, CUTA, RPL23A, SPHK1, CYB561A3, ECI2, CYCS, ATP6V0B, PGK1, RSL1D1, SLC2A6, SNAPIN, MYL6, TM4SF1, CCND2, NANS, EEF1A1, HSPB7, GALM, IDH1, ARFGAP3, SRP9, POLR2J, INHA, NDUFA11, DSTN, NSFL1C, TMEM14B, EIF4A3, TOMM7, HLA-C, CYP1B1, NEDD9, S100A13, HLA-A, HNRNPA0, CNBP, CAMTA1, LRRC59, BAG3, COXFA4, PNRC2, IRF1, S100P, EPHX1, PRDX2, PFKFB3, CNN3, CCL4, ACAT1, LEPROTL1, NDUFA2, RAB14, GRHPR, MT3, ADIPOR1, AKR7A2, MRPS34, CPB1, NAP1L1, RND3, PLTP, ADI1, CD83, DAB2, PAPSS2, SIVA1, NOP58, TAX1BP1, ATP5MC3, FABP4, NAMPT, ACTR2, TPI1, ACP5, YBX1, TLR2, HSPA9, MFAP4, ADAMTS1, MRM2, NDUFB1, IL1B, SQSTM1, PPIL1, CYBB, BBLN, CIB1, ACTG1, PLK3, ECM1, CCT7, NDUFB5, BRI3, TPD52L1, RPS25, EID1, CTSA, ALDH9A1, SAR1A, CTNNA1, PPDPF, CADM3, SARAF, ATP6V1G1, SLC38A2, CCL5, GTF3C6, TMEM176A, SLC25A4, EIF4A2, LST1, CSF1R, SEC11C, EHD1, HINT2, CD53, SLC43A2, TREM2, HSPH1, RPS20, BSG, GLIPR1, PPT1, DRAM1, RRM2, OXA1L, EHMT1, MAP2K3, PTP4A1, P4HB, A2M, MORF4L2, LSM4, RTN3, SH3BGRL3, PCNP, SYAP1, LUM, TMSB4X, NDUFB6, AKAP13, MACROH2A1, CDH19, TPT1, CD52, CYBA, TMEM70, ISCU, TM7SF2, GSN, CTNNAL1, RAB9A, GNG12, CLDN5, FOSB, ATP6V1C1, CRHBP, PRSS23, GZMA, HCLS1, CCL4L2, ATP6AP1, VAPA, PTPRZ1, PLPP1, GABARAPL2, GABARAPL1, PDCD5, RRAGA, IFI6, MT-ND1, SERINC3, INSIG1, UBE2J1, COQ8A, KCTD12, CD59, SELENOM, COPS8, MGST3, DKK3, RPS14, LRRC32, NR4A1, ATP6V1B2, FTL, COX20, SNCG, TOB1, NCAM1, TSC22D2, BEX3, DEGS1, ALDH2, TPD52L2, HLA-DRA, ALAD, TENT5C, VSIG4, DNAJC1, AP2M1, MED4, PLP1, MRPL57, RPL35A, ADGRV1, ZNF706, RGCC, SORBS2, RPN2, CALD1, RAB5C, GZMK, LCP2, LAP3, CD8A, CDC37, RPL18A, FKBP5, MCFD2, PRCP, SELENOW, LAPTM5, SAT2, ACTB, MTCH1, TMEM205, CDC42, SF3B6, SAT1, IGFBP5, RAB11A, WARS1, APP, ADGRE5, CTSC, CD93, VAMP2, PPP1R15A, GM2A, ATP5IF1, ARF1, SELENOK, MYC, TMEM147, UGDH, PDK4, TMEM208, CAP1, ADAM8, PLEK, ANXA5, NPTX2, PDIA6, TKFC
